Paper: PMC4014375
Source: Rummagene, which extracts columns of genes from supplementary tables. Genes are given as human symbols even where the study used another organism, and not in the table's order.

Column: ott-7-655.nxml--Gene
Caption: mutational changes were apparent between the normal and cancer samples, which are summarized in **Table 2**  Somatic mutations detectedTPSD1FAM82A1DOCK11MUC2FAT3RBCK1
Genes (6): DOCK11, RMDN2, MUC2, TPSD1, RBCK1, FAT3
